Paper: PMC3316891
Source: Rummagene, which extracts columns of genes from supplementary tables. Genes are given as human symbols even where the study used another organism, and not in the table's order.

Column: ncomms1755-s1.pdf-5-Acox3
Caption: Supplementary Figures, Tables, Methods and ReferencesSupplementary Figures S1-S7, Supplementary Tables S1-S4, Supplementary Methods and Supplementary References
Genes (6): PNPLA2 CR2 KDM1A FABP4 PHF21A SLC27A1
